Gene lists read by software from the paper's tables and supplementary files (Rummagene). Names were converted to human gene symbols, whatever the organism studied; row order is not kept.

Genes (1667): ABCA6 ABI1 ABLIM1 ACADVL ACAP1 ACAP2 ACIN1 ACP5 ACTB ACTG1 ACTR2 ACTR3 ADAM28 ADAR ADD1 ADD3 ADGRE5 ADI1 ADIPOR1 ADK ADPGK ADRM1 ADTRP AFDN AFF3 AFF4 AFTPH AGPAT5 AHNAK AHSA1 AKAP13 AKAP17A AKAP8L AKAP9 AKIRIN1 AKIRIN2 ALDOA ALG13 ALKBH5 ALKBH7 ALOX5 ALOX5AP ALYREF AMD1 ANAPC16 ANAPC5 ANKHD1 ANKLE2 ANKRD11 ANKRD12 ANKRD13A ANKRD44 ANP32B ANP32E ANXA11 ANXA5 ANXA6 AP2M1 AP2S1 AP3B1 AP3S1 APBB1IP APEX1 APH1A APP APPL1 APRT AREG ARF1 ARF4 ARF5 ARF6 ARGLU1 ARHGAP15 ARHGAP24 ARHGAP25 ARHGAP4 ARHGAP45 ARHGAP9 ARHGDIA ARHGDIB ARHGEF1 ARID1B ARID3A ARID4A ARID4B ARID5A ARID5B ARIH1 ARIH2 ARL4A ARL4C ARL6IP1 ARL6IP4 ARL6IP5 ARPC1B ARPC2 ARPC3 ARPC4 ARPC5 ARRDC2 ASH1L ASXL1 ATF4 ATF5 ATF7IP ATOSA ATP1A1 ATP1B3 ATP2A3 ATP2B1 ATP5F1A ATP5F1B ATP5F1C ATP5F1D ATP5F1E ATP5IF1 ATP5MC2 ATP5MC3 ATP5ME ATP5MF ATP5MG ATP5MJ ATP5MK ATP5PB ATP5PF ATP5PO ATP6V0B ATP6V0C ATP6V0D1 ATP6V0E1 ATP6V1F ATP6V1G1 ATRX ATXN2L AUP1 AURKAIP1 B2M B4GALT1 BACH1 BACH2 BAG1 BAG6 BANF1 BANK1 BASP1 BAX BAZ1A BAZ2A BBX BCAP31 BCAS2 BCL11A BCL2 BCL2L11 BCL3 BCL6 BCLAF1 BDP1 BHLHE40 BIRC3 BLK BLOC1S1 BNIP2 BOD1L1 BORCS5 BPTF BRAF BRD2 BRD4 BRK1 BSG BST2 BTF3 BTG1 BTG2 BUB3 BUD23 BZW1 CACYBP CALM1 CALM2 CALM3 CALR CAMK2D CAND1 CANX CAP1 CAPNS1 CAPZA1 CAPZB CAST CBX3 CCDC12 CCDC50 CCDC59 CCDC85B CCDC88A CCDC91 CCND3 CCNDBP1 CCNH CCNI CCNL1 CCNL2 CCNT1 CCNY CCR7 CCT2 CCT3 CCT4 CCT5 CCT6A CCT7 CCT8 CD164 CD19 CD24 CD37 CD40 CD44 CD46 CD47 CD48 CD52 CD53 CD55 CD63 CD69 CD70 CD74 CD79A CD79B CD81 CD82 CD83 CD99 CDC37 CDC42 CDC42SE1 CDC42SE2 CDK14 CDK17 CDK5RAP3 CDKN1A CDKN1B CDKN2D CDV3 CEBPZ CELF2 CEMIP2 CENPC CEP57 CFL1 CGGBP1 CHCHD10 CHCHD2 CHD1 CHD2 CHD7 CHD9 CHKB CHMP1B CHORDC1 CHPT1 CHST11 CIAO2B CIB1 CIRBP CKAP4 CLASRP CLEC17A CLEC2D CLIC1 CLK1 CLPTM1 CLTA CMPK1 CMTM6 CNBP CNIH1 CNN2 CNOT2 CNOT4 CNPPD1 CNPY3 COBLL1 COMMD6 COPA COPB1 COPE CORO1A COTL1 COX14 COX17 COX4I1 COX5A COX5B COX6A1 COX6B1 COX6C COX7A2 COX7B COX7C COX8A COXFA4 CPNE1 CPSF6 CREBRF CREBZF CREM CRIP1 CSDE1 CSK CSNK1A1 CSNK1D CSNK1G2 CSNK2B CSRNP1 CTSS CTSZ CUL3 CUTA CXCL16 CXCR4 CXCR5 CXXC5 CYB5R3 CYBA CYBB CYCS CYFIP2 CYLD CYRIA CYSTM1 CYTH1 CYTIP DAD1 DAP DAZAP1 DAZAP2 DBI DCXR DDIT3 DDIT4 DDOST DDT DDX17 DDX18 DDX21 DDX24 DDX27 DDX39A DDX39B DDX3X DDX3Y DDX46 DDX5 DDX6 DEDD2 DEK DENND4A DENR DERL1 DHX36 DNAJA1 DNAJA2 DNAJB1 DNAJB6 DNAJC8 DNM1L DNM2 DNTTIP2 DOCK8 DPP7 DRAM2 DRAP1 DSE DUSP1 DUSP10 DUSP2 DUSP5 DYNC1H1 DYNLL1 ECH1 EDF1 EEF1A1 EEF1B2 EEF1D EEF1G EEF2 EEIG1 EFHD2 EGLN2 EHMT1 EIF1 EIF1AX EIF1B EIF2S2 EIF2S3 EIF3A EIF3B EIF3D EIF3E EIF3F EIF3G EIF3H EIF3I EIF3K EIF3L EIF3M EIF4A1 EIF4A2 EIF4A3 EIF4B EIF4G2 EIF4H EIF5 EIF5A EIF5B ELF1 ELF2 ELL2 ELOB ELOC ELOVL5 EMC10 EMD EML4 EMP3 ENO1 ENSA ENY2 EPB41 EPC1 ERF ERGIC3 ERH ERO1B ERP29 ERVK3-1 ETF1 ETNK1 ETS1 ETV6 EVI2B EVL EWSR1 EZR FAM107B FAM133B FAM13B FAM177A1 FAM76B FAU FBL FBXO21 FBXO33 FBXW11 FCHSD2 FCMR FCRL1 FCRL2 FCRLA FGFR1OP2 FKBP1A FKBP4 FKBP8 FLNA FMNL1 FNBP1 FNBP4 FOS FOSB FOXN3 FOXO1 FOXP1 FTH1 FTL FUNDC2 FUS FXR1 FXYD5 FYN FYRD1 FYTTD1 G3BP1 G3BP2 GABARAP GABARAPL1 GABARAPL2 GADD45B GADD45GIP1 GALNT2 GAPDH GCC2 GDI1 GDI2 GGA2 GGNBP2 GHITM GINM1 GKAP1 GLA GLIPR1 GLS GLUD1 GMFG GNA13 GNAI2 GNAS GNB1 GNB2 GNB5 GNG2 GNG5 GNG7 GNL1 GNPTAB GOLGA4 GOLGB1 GPBP1 GPCPD1 GPI GPR183 GPS2 GPSM3 GPX4 GRB2 GRK2 GSK3A GSPT1 GSTK1 GSTP1 GTF2B GTF2F1 GTF3A GUK1 H1-10 H1-4 H2AZ1 H2AZ2 H3-3A H3-3B H4C3 HADHA HAX1 HBP1 HCLS1 HDAC1 HDAC7 HEBP2 HECTD1 HERPUD1 HERPUD2 HES1 HIF1A HIGD2A HINT1 HIP1R HLA-A HLA-B HLA-C HLA-DMA HLA-DMB HLA-DPA1 HLA-DPB1 HLA-DQA1 HLA-DQB1 HLA-DRA HLA-DRB1 HLA-E HLA-F HMGA1 HMGB1 HMGB2 HMGN1 HMGN2 HMGN3 HNRNPA0 HNRNPA1 HNRNPA2B1 HNRNPA3 HNRNPAB HNRNPC HNRNPD HNRNPDL HNRNPF HNRNPH1 HNRNPH3 HNRNPK HNRNPL HNRNPM HNRNPR HNRNPU HNRNPUL1 HNRNPUL2 HOOK3 HP1BP3 HPCAL1 HSD17B11 HSH2D HSP90AA1 HSP90AB1 HSP90B1 HSPA1A HSPA1B HSPA4 HSPA5 HSPA8 HSPA9 HSPB1 HSPD1 HSPE1 HSPH1 HVCN1 ICAM3 ID3 IDI1 IDS IER2 IER5 IFI30 IFITM2 IFNGR2 IFRD1 IFT57 IGFBP4 IGFLR1 IK IKZF1 IL10RA IL16 IL2RG ILF2 ILF3 INPP5D INSIG1 INTS6 IQGAP1 IRF1 IRF2BP2 IRF2BPL IRF4 IRF7 IRF8 ISCA1 ISCU ISG20 ITGA4 ITGB1 ITGB7 ITM2B ITPR2 ITSN2 IVNS1ABP JAK1 JCHAIN JMJD1C JMY JOSD1 JPT1 JTB JUN JUNB JUND KANSL2 KAT6B KDELR1 KDM2A KDM2B KDM4B KDM4C KDM5A KDM6B KHDRBS1 KIF5B KLF13 KLF2 KLF3 KLF4 KLF6 KLK3 KLRK1 KMT2A KMT2C KMT2E KPNA4 KPNB1 KRAS KRR1 KRT10 KRTCAP2 KTN1 LAMP1 LAMTOR4 LAMTOR5 LAPTM4A LAPTM5 LBH LBR LCP1 LDHA LDHB LDLRAD4 LEMD3 LENG8 LFNG LIMD2 LITAF LMAN1 LMBR1L LMBRD1 LMNA LNPEP LRRFIP1 LSM14A LSM4 LSM7 LSM8 LSP1 LSR LTA4H LTB LUC7L LUC7L2 LUC7L3 LY6E LY9 LYN M6PR MAF1 MAGOH MALT1 MAN1A1 MAN2B1 MANBA MAP1LC3B MAP2K2 MAP3K1 MAP3K2 MAP3K8 MAP4K4 MAPK1IP1L MAPK8IP3 MAPKAPK2 MAPRE1 MAPRE2 MARCKS MARCKSL1 MAT2A MAX MBD2 MBD4 MBNL1 MBNL2 MBP MCL1 MCM5 MCOLN2 MCTP2 MEAF6 MED10 MED13L MEF2A MEF2C METAP2 MGAT5 MIDN MIF MIMS1 MIS18BP1 MKNK2 MLF2 MOB1A MORC3 MORF4L1 MORF4L2 MPHOSPH8 MRPL4 MRPL54 MRPS21 MRPS6 MS4A1 MSMB MSN MT-ATP6 MT-ATP8 MT-CO1 MT-CO2 MT-CO3 MT-CYB MT-ND1 MT-ND2 MT-ND3 MT-ND4 MT-ND4L MT-ND5 MT-ND6 MT2A MTCH1 MTDH MTPN MTSS1 MYCBP2 MYF6 MYH9 MYL12A MYL12B MYL6 MYO9B MZT2B N4BP2L2 NACA NAMPT NAP1L1 NAP1L4 NAPA NASP NCF1 NCF4 NCK2 NCKAP1L NCOA3 NCOR1 NDFIP1 NDUFA1 NDUFA11 NDUFA12 NDUFA13 NDUFA3 NDUFA6 NDUFB11 NDUFB2 NDUFB4 NDUFB8 NDUFB9 NDUFS5 NDUFV2 NEK7 NEMF NEU1 NFAT5 NFATC1 NFATC2 NFE2L2 NFKB1 NFKB2 NFKBIA NFKBID NFKBIZ NGDN NGLY1 NHERF1 NIBAN3 NIPBL NKTR NME2 NOL7 NOLC1 NONO NOP10 NOP2 NOP53 NOP56 NOP58 NOSIP NPC2 NPM1 NR1D2 NR1H2 NR3C1 NR4A1 NR4A2 NR4A3 NRBP1 NSA2 NSD3 NT5C NUCKS1 NUCLEOLIN NUDC NUDT4 NUFIP2 NUP58 NUP98 OAT OAZ1 OCIAD1 OCIAD2 ODC1 OFD1 OGA OGFR ORAI2 OS9 OSBPL8 OSER1 OST4 OTUB1 OXA1L P2RX5 P2RY8 P4HB PA2G4 PABPC1 PABPC4 PABPN1 PACS1 PAF1 PAFAH1B1 PAIP2 PAK2 PAPOLA PARK7 PARP1 PAXX PBXIP1 PCBP1 PCBP2 PCGF5 PCM1 PCMTD1 PCNP PDCD4 PDCD6IP PDE4B PDE7A PDIA3 PDLIM1 PDS5A PDXDC1 PEA15 PEBP1 PELI1 PER1 PET100 PFDN2 PFDN5 PFN1 PGAM1 PGK1 PHACTR1 PHB2 PHF1 PHF20 PHF3 PHIP PIAS1 PIKFYVE PIM1 PIM2 PIM3 PIP4K2A PIP4P1 PITHD1 PKIG PKM PKN1 PLCG2 PLCL2 PLEKHG1 PLEKHO1 PLK3 PLP2 PMAIP1 PMEPA1 PNISR PNN PNPLA2 PNPLA8 PNRC1 PNRC2 POLD4 POLE4 POLR1D POLR2A POLR2E POLR2L POMP POU2F2 PPDPF PPHLN1 PPIA PPIB PPIG PPM1K PPP1CA PPP1CB PPP1CC PPP1R12A PPP1R14B PPP1R15A PPP1R2 PPP2CA PPP2R1A PPP2R5C PPP3CA PPP3CC PPP4C PPP4R2 PPP4R3A PPP4R3B PPP6C PQBP1 PRDM2 PRDM4 PRDX1 PRDX6 PRELID1 PREX1 PRKAR1A PRKCB PRKCSH PRMT1 PRNP PRP4K PRPF38B PRPF40A PRPF8 PRR13 PRRC2B PRRC2C PSAP PSIP1 PSMA2 PSMA6 PSMA7 PSMB1 PSMB3 PSMB6 PSMB8 PSMC4 PSMD8 PSME1 PTBP1 PTBP3 PTGER4 PTGES3 PTMA PTOV1 PTP4A2 PTPN1 PTPN2 PTPN22 PTPN6 PTPRC PTPRCAP PUF60 PWP1 R3HDM4 RAB11A RAB11B RAB11FIP1 RAB14 RAB21 RAB2A RAB30 RAB3GAP1 RAB5C RAB7A RAB8A RABAC1 RABGAP1L RAC1 RAC2 RACK1 RAD21 RAD23A RAD23B RALBP1 RALGAPA1 RALGPS2 RALY RAN RANBP2 RAP1A RAP1B RAPGEF1 RAPGEF2 RARA RASA2 RASGEF1B RASGRP2 RASSF1 RASSF5 RB1 RBBP4 RBBP6 RBBP8 RBIS RBM17 RBM22 RBM23 RBM25 RBM3 RBM33 RBM38 RBM39 RBM4 RBM6 RBM8A RBMX RCSD1 REEP5 REL RELA RELB RERE RESF1 REST REV3L RGCC RGS1 RGS10 RGS19 RGS2 RHOA RHOB RHOF RHOG RHOH RHOT2 RIC1 RIC3 RILPL2 RIOK3 RIPOR2 RNASEK RNASET2 RNF10 RNF114 RNF126 RNF138 RNF19A RNF213 RNF41 RNH1 RNMT RNPS1 ROCK1 ROMO1 RPL10 RPL10A RPL11 RPL12 RPL13 RPL13A RPL14 RPL15 RPL17 RPL18 RPL18A RPL19 RPL21 RPL22 RPL22L1 RPL23 RPL23A RPL24 RPL26 RPL27 RPL27A RPL28 RPL29 RPL3 RPL30 RPL31 RPL32 RPL34 RPL35 RPL35A RPL36 RPL36A RPL36AL RPL37 RPL37A RPL38 RPL39 RPL4 RPL41 RPL5 RPL6 RPL7 RPL7A RPL8 RPL9 RPLP0 RPLP1 RPLP2 RPN1 RPN2 RPP21 RPS10 RPS11 RPS12 RPS13 RPS14 RPS15 RPS15A RPS16 RPS17 RPS18 RPS19 RPS2 RPS20 RPS21 RPS23 RPS24 RPS25 RPS26 RPS27 RPS27A RPS27L RPS28 RPS29 RPS3 RPS3A RPS4X RPS4Y1 RPS5 RPS6 RPS7 RPS8 RPS9 RPSA RRAS2 RSBN1 RSBN1L RSF1 RSL1D1 RSL24D1 RSRC2 RSRP1 RTF1 RTN4 RTRAF RUBCN RUBCNL RWDD1 S100A10 S100A4 S100A6 SAFB SAFB2 SAMSN1 SAP18 SAP30BP SARAF SAT1 SAT2 SBDS SBNO1 SC5D SCAF11 SCAND1 SDCBP SEC11A SEC11C SEC14L1 SEC31A SEC61B SEC61G SEC62 SECISBP2L SEL1L3 SELENOF SELENOH SELENOK SELENOT SELENOW SELL SEM1 SEMA7A SENP6 SEPTIN1 SEPTIN2 SEPTIN6 SEPTIN7 SEPTIN9 SERBP1 SERF2 SERINC1 SERP1 SERPINB9 SERTAD1 SESN3 SET SETD2 SF1 SF3A1 SF3A2 SF3B1 SF3B2 SF3B4 SF3B5 SF3B6 SFPQ SFT2D1 SH2B3 SH3BGRL SH3BGRL3 SH3BP5 SH3GLB2 SH3KBP1 SHKBP1 SHMT2 SHOC2 SIAH2 SIGIRR SIK3 SINHCAF SIPA1 SIPA1L1 SIPA1L3 SIVA1 SKIL SKP1 SLBP SLC20A1 SLC25A3 SLC25A32 SLC25A5 SLC25A6 SLC2A3 SLC38A1 SLC38A2 SLC39A3 SLC3A2 SLC44A2 SLC7A5 SLC7A6 SLTM SMAD4 SMAD7 SMAP2 SMARCA5 SMARCB1 SMARCC1 SMARCC2 SMARCD1 SMC5 SMC6 SMCHD1 SMDT1 SMG1 SMIM14 SMNDC1 SMU1 SNAP23 SNN SNRNP200 SNRNP70 SNRPA SNRPA1 SNRPB SNRPB2 SNRPD1 SNRPD2 SNRPD3 SNRPF SNRPG SNRPN SNU13 SNX2 SNX3 SNX6 SNX9 SOD1 SOD2 SON SP100 SP110 SP140 SP140L SP3 SPCS1 SPCS2 SPEN SPIB SPINT2 SPOCK2 SPSB3 SPTAN1 SQSTM1 SRGN SRP14 SRP19 SRP9 SRPK2 SRPRA SRRM1 SRRM2 SRRT SRSF10 SRSF11 SRSF2 SRSF3 SRSF4 SRSF5 SRSF7 SRSF9 SS18 SSB SSBP1 SSH2 SSNA1 SSR2 SSR4 SSU72 ST13 ST14 ST6GAL1 STAP1 STAT3 STAT6 STAU1 STIM2 STIP1 STK17A STK17B STK24 STK4 STMN1 STRAP STRBP STUB1 STX5 STX7 STXBP2 SUB1 SUMO1 SUMO2 SUPT5H SUZ12 SWAP70 SYAP1 SYF2 SYNE2 SYNGR2 SYPL1 SYS1 SYVN1 TACC1 TAF10 TAF15 TAF1D TAF7 TAGAP TAGLN2 TAMALIN TANK TAOK3 TAPBP TAX1BP1 TBC1D10C TBCA TBCB TCEA1 TCF25 TCF4 TCP1 TCP11L2 TDG TECR TENT5C TERF2IP TGFB1 TGIF1 TGOLN2 THOC2 THRAP3 TIAL1 TKT TLE1 TLE4 TLE5 TLK1 TLN1 TM9SF2 TMA7 TMBIM1 TMBIM4 TMBIM6 TMED10 TMED2 TMED4 TMED5 TMEM109 TMEM123 TMEM131L TMEM154 TMEM243 TMEM248 TMEM258 TMEM259 TMEM50A TMEM59 TMPO TMSB10 TMSB4X TMX4 TNFAIP3 TNFRSF13B TNFRSF13C TNFRSF14 TNFSF9 TNIP1 TNKS2 TNRC6B TOMM20 TOMM22 TOMM5 TOMM6 TOMM7 TOP1 TPD52 TPI1 TPM3 TPM4 TPR TPT1 TRA2A TRA2B TRABD TRAF4 TRAF5 TRAM1 TRAPPC10 TRIM22 TRIM28 TRIR TRMT112 TSC22D2 TSC22D3 TSPYL1 TSPYL2 TSTD1 TTC3 TUBA1A TUBA1B TUBA4A TUBB TUBB4B TUFM TUT4 TXNDC5 TXNIP TXNL1 TXNL4A U2AF2 U2SURP UBA2 UBA52 UBALD2 UBB UBC UBE2A UBE2B UBE2D2 UBE2D3 UBE2H UBE2I UBE2J1 UBE2L3 UBE2M UBE2N UBE2R2 UBE2S UBE2V1 UBE3A UBL5 UBQLN1 UBXN1 UBXN4 UCP2 UFC1 UFM1 UGCG UHMK1 UPF2 UQCR10 UQCR11 UQCRB UQCRFS1 UQCRH UQCRQ URI1 USP11 USP15 USP16 USP24 USP3 USP34 USP36 USP8 UTRN UVRAG UXT VAMP2 VAPA VASP VCP VDAC1 VDAC2 VEGFB VIM VOPP1 VPREB3 VPS13C VPS28 VPS37B VPS4B WAC WAS WASF2 WASHC4 WBP11 WBP2 WDR1 WDR74 WDR83OS WHAMM WHRN WIPF1 WNK1 WSB1 WTAP XRCC5 XRCC6 XRN2 YBX1 YBX3 YME1L1 YPEL3 YPEL5 YTHDC1 YTHDF2 YWHAB YWHAE YWHAQ YWHAZ YY1 ZBTB1 ZBTB20 ZBTB7A ZC3H12A ZC3H15 ZC3HAV1 ZCCHC7 ZEB2 ZFAND5 ZFC3H1 ZFP36 ZFP36L1 ZFP36L2 ZNF10 ZNF107 ZNF207 ZNF24 ZNF292 ZNF331 ZNF644 ZNF706 ZNF791 ZRANB2 ZSWIM6
Column: 41467_2022_33780_MOESM3_ESM.xlsx-Table_S48-Table_S48

Genes (1638): ABHD14B ABHD3 ABI1 ACADVL ACAP1 ACAP2 ACP1 ACP5 ACTB ACTG1 ACTR2 ACTR3 ADAM28 ADGRE5 ADIPOR1 ADK ADRM1 AFF3 AFF4 AFTPH AHNAK AHSA1 AIP AKAP13 AKAP9 AKIRIN1 AKIRIN2 AKR1A1 ALDOA ALG13 ALKBH7 ALOX5AP AMD1 ANAPC11 ANAPC16 ANAPC5 ANKHD1 ANKRD11 ANKRD12 ANKRD37 ANKRD44 ANP32A ANP32B ANP32E ANXA11 ANXA2 ANXA5 ANXA6 ANXA7 AP2M1 AP3S1 APBB1IP APEX1 APH1A APPL1 APRT AREG ARF1 ARF4 ARF5 ARF6 ARGLU1 ARHGAP15 ARHGAP24 ARHGAP4 ARHGAP9 ARHGDIA ARHGDIB ARHGEF1 ARID4B ARID5A ARID5B ARIH2 ARL4A ARL5A ARL6IP1 ARL6IP4 ARL6IP5 ARMCX3 ARPC1B ARPC2 ARPC3 ARPC4 ARPC5 ARPC5L ARPP19 ARRDC2 ASAH1 ATF3 ATF4 ATF7IP ATG101 ATG12 ATP1A1 ATP1B3 ATP2B1 ATP5F1A ATP5F1B ATP5F1C ATP5F1D ATP5F1E ATP5IF1 ATP5MC1 ATP5MC2 ATP5MC3 ATP5ME ATP5MF ATP5MG ATP5MJ ATP5MK ATP5PB ATP5PD ATP5PF ATP5PO ATP6AP2 ATP6V0B ATP6V0C ATP6V0D1 ATP6V0E1 ATP6V1F ATP6V1G1 ATRAID ATRX AUP1 AURKAIP1 AZIN1 B2M B4GALT1 BACH1 BACH2 BAG1 BAG3 BANF1 BANK1 BASP1 BAX BAZ1A BBX BCAP31 BCAS2 BCAS4 BCL2 BCL2A1 BCL7B BCLAF1 BDP1 BIN1 BIRC3 BLK BLNK BLOC1S1 BNIP2 BNIP3L BOD1L1 BPTF BRD2 BRD4 BRK1 BSG BST2 BTF3 BTG1 BTG2 BTG3 BTK BUB3 BUD23 BUD31 BZW1 C1QBP CACYBP CALM1 CALM2 CALM3 CALR CAMLG CANX CAP1 CAPG CAPZA1 CAPZA2 CAPZB CASP4 CAST CBX3 CCDC107 CCDC12 CCDC47 CCDC50 CCDC59 CCDC85B CCND3 CCNDBP1 CCNH CCNI CCNL1 CCR7 CCT2 CCT3 CCT4 CCT5 CCT6A CCT7 CCT8 CD164 CD19 CD22 CD24 CD27 CD37 CD40 CD44 CD46 CD47 CD48 CD52 CD53 CD55 CD59 CD63 CD69 CD70 CD74 CD79A CD79B CD81 CD82 CD83 CD99 CDC26 CDC37 CDC42 CDC42EP3 CDC42SE1 CDC42SE2 CDK2AP2 CDK5RAP3 CDKN1A CDKN1B CDV3 CEBPZ CELF2 CENPC CFL1 CFLAR CGGBP1 CHCHD10 CHCHD2 CHCHD7 CHD1 CHD2 CHMP1B CHMP2B CHORDC1 CHPT1 CHURC1 CIAO2A CIAO2B CIB1 CIRBP CKS2 CLDND1 CLEC2B CLIC1 CLK1 CLNS1A CLTA CMPK1 CMTM6 CNBP CNIH1 CNN2 CNOT2 CNOT7 CNPPD1 CNPY3 COBLL1 COMMD6 COPA COPB2 COPE COPS9 CORO1A COTL1 COX14 COX16 COX17 COX4I1 COX5A COX5B COX6A1 COX6B1 COX6C COX7A2 COX7A2L COX7B COX7C COX8A COXFA4 CPNE1 CPNE3 CREM CRIP1 CRTAP CSDE1 CSK CSNK1A1 CSNK1D CSNK2B CSRNP1 CSTB CTSB CTSH CTSS CTSZ CUTA CWC15 CXCR4 CXCR5 CYB561A3 CYBA CYBB CYBC1 CYCS CYFIP2 CYLD CYRIB CYSTM1 CYTH1 CYTIP DAD1 DAPP1 DARS1 DAZAP2 DBI DBNL DCK DCXR DDAH2 DDIT3 DDIT4 DDOST DDT DDX17 DDX18 DDX21 DDX24 DDX27 DDX39A DDX39B DDX3X DDX3Y DDX46 DDX5 DDX6 DEDD2 DEF6 DEGS1 DEK DERL1 DERL3 DGUOK DHRS7 DHX36 DNAJA1 DNAJA2 DNAJB1 DNAJB11 DNAJB4 DNAJB6 DNAJB9 DNAJC15 DNAJC4 DNAJC7 DNAJC8 DNTTIP2 DOCK8 DOK2 DPP7 DRAM2 DRAP1 DUSP1 DUSP2 DUT DYNLL1 EAF2 ECH1 EDF1 EEF1A1 EEF1B2 EEF1D EEF1G EEF2 EGR1 EHMT1 EID1 EIF1 EIF1AX EIF1AY EIF1B EIF2A EIF2S2 EIF2S3 EIF3A EIF3D EIF3E EIF3F EIF3G EIF3H EIF3I EIF3K EIF3L EIF3M EIF4A1 EIF4A2 EIF4A3 EIF4B EIF4E EIF4G2 EIF4H EIF5 EIF5A EIF5B EIF6 ELF1 ELL2 ELMO1 ELOB ELOC ELOVL5 EMB EMC4 EMD EML4 EMP3 ENO1 ENSA ENY2 EPB41 EPC1 ERAP2 ERGIC3 ERH ERP29 ERP44 ERVK3-1 ETF1 EVI2B EVL EWSR1 EZR FAAP20 FABP5 FAM107B FAM133B FAM177A1 FAM3C FAU FBL FCGR2B FCHSD2 FCMR FCRL1 FCRLA FDFT1 FGFR1OP2 FIS1 FKBP1A FKBP2 FKBP4 FKBP8 FMNL1 FNBP1 FNBP4 FOS FOSB FOXP1 FTH1 FTL FUNDC2 FUS FXR1 FXYD5 FYRD1 FYTTD1 G3BP1 G3BP2 GABARAP GABARAPL2 GADD45B GADD45GIP1 GAPDH GCC2 GDI2 GGA2 GGNBP2 GHITM GLA GLIPR1 GLO1 GMFG GNA13 GNAI2 GNAI3 GNAS GNB2 GNG2 GNG5 GNG7 GNL3 GOLGA4 GOLGB1 GOT1 GPBP1 GPI GPR183 GPS2 GPSM3 GPX4 GRB2 GRINA GRN GSPT1 GSTK1 GSTP1 GTF2A2 GTF2B GTF2F1 GTF3A GTF3C6 GUK1 GYPC H1-2 H2AX H2AZ1 H2AZ2 H3-3A H3-3B H4C3 HADHA HAX1 HCLS1 HDAC1 HERPUD1 HIF1A HIGD2A HIKESHI HINT1 HLA-A HLA-B HLA-C HLA-DMA HLA-DMB HLA-DOB HLA-DPA1 HLA-DPB1 HLA-DQA1 HLA-DQB1 HLA-DRA HLA-DRB1 HLA-DRB5 HLA-E HLA-F HM13 HMGA1 HMGB1 HMGB2 HMGN1 HMGN2 HMGN3 HMGN4 HNRNPA0 HNRNPA1 HNRNPA2B1 HNRNPA3 HNRNPAB HNRNPC HNRNPD HNRNPDL HNRNPF HNRNPH1 HNRNPH2 HNRNPH3 HNRNPK HNRNPL HNRNPM HNRNPR HNRNPU HNRNPUL1 HP1BP3 HPCAL1 HSBP1 HSD17B11 HSD17B7 HSP90AA1 HSP90AB1 HSP90B1 HSPA1A HSPA1B HSPA4 HSPA5 HSPA6 HSPA8 HSPA9 HSPB1 HSPD1 HSPE1 HSPH1 HVCN1 ICAM1 ICAM3 ID3 IDI1 IDS IER2 IER5 IFI16 IFI27L2 IFI30 IFITM1 IFITM2 IFNAR1 IFNGR2 IFRD1 IFT57 IGBP1 IGFLR1 IK IKZF1 IL10RA IL16 IL2RG ILF2 ILF3 IMP3 IMPDH2 INPP5D INSIG1 IQGAP1 IRF1 IRF2BP2 IRF4 IRF7 IRF8 ISCA1 ISCU ISG20 ITGA4 ITGB1 ITGB2 ITM2B ITM2C ITSN2 IVNS1ABP JAK1 JCHAIN JMJD1C JPT1 JTB JUN JUNB JUND KDELR1 KDELR2 KDM6B KGD4 KHDRBS1 KIF5B KLF10 KLF2 KLF6 KLHL24 KMT2E KPNA2 KPNB1 KRAS KRT10 KRTCAP2 KTN1 LAMP1 LAMTOR1 LAMTOR4 LAMTOR5 LAPTM4A LAPTM5 LAT2 LBH LCP1 LDHA LDHB LDLRAD4 LGALS1 LIMD2 LITAF LMAN1 LMAN2 LMBRD1 LMNA LPXN LRIF1 LRPAP1 LRRFIP1 LSM10 LSM14A LSM2 LSM3 LSM5 LSM7 LSM8 LSP1 LTA4H LTB LUC7L2 LUC7L3 LY6E LY86 LY9 LYN LYPLA1 M6PR MAF1 MAGOH MAN2B1 MAP1LC3B MAP3K8 MAPK1IP1L MAPRE1 MAPRE2 MARCKS MARCKSL1 MAT2A MAT2B MAX MBD4 MBNL1 MBNL2 MBP MCL1 MCUB MDH1 MDH2 MEAF6 MED10 MED30 MEF2A MEF2C METTL21A MGST3 MICOS10 MICOS13 MIDN MIF MKNK2 MKRN1 MLF2 MMADHC MOB1A MOB3A MOB4 MORF4L1 MORF4L2 MPC2 MPHOSPH8 MRFAP1 MRPL18 MRPL33 MRPL41 MRPL43 MRPL51 MRPL52 MRPL54 MRPL57 MRPS21 MRPS24 MRPS6 MRPS7 MS4A1 MSN MT-ATP6 MT-ATP8 MT-CO1 MT-CO2 MT-CO3 MT-CYB MT-ND1 MT-ND2 MT-ND3 MT-ND4 MT-ND4L MT-ND5 MT-ND6 MT2A MTCH1 MTDH MTHFD2 MTPN MYADM MYCBP2 MYDGF MYH9 MYL12A MYL12B MYL6 MZT2A MZT2B N4BP2L2 NAA38 NACA NAMPT NANS NAP1L1 NAPA NASP NBDY NCF1 NCF4 NCOA3 NCOR1 NDFIP1 NDUFA1 NDUFA11 NDUFA12 NDUFA13 NDUFA2 NDUFA3 NDUFA5 NDUFA6 NDUFAB1 NDUFAF3 NDUFB1 NDUFB10 NDUFB11 NDUFB2 NDUFB4 NDUFB5 NDUFB6 NDUFB7 NDUFB8 NDUFB9 NDUFC2 NDUFS5 NDUFS6 NDUFS7 NDUFV1 NDUFV2 NEDD8 NEU1 NFE2L2 NFKB1 NFKB2 NFKBIA NFKBID NFKBIZ NGDN NGLY1 NGRN NHERF1 NHP2 NIBAN3 NIPA2 NIPBL NKTR NME2 NME3 NOL7 NONO NOP10 NOP53 NOP58 NOSIP NPC2 NPM1 NR1H2 NR3C1 NR4A1 NR4A2 NRDC NSA2 NSD3 NT5C NUCB1 NUCKS1 NUCLEOLIN NUDC NUDT4 NUP58 NXT1 OAT OAZ1 OCIAD1 OCIAD2 ODC1 OFD1 OGA OLA1 OS9 OSBPL8 OSER1 OST4 OSTC OSTF1 OTUB1 OXA1L P2RX5 P2RY10 P4HA1 P4HB PA2G4 PABPC1 PABPC4 PABPN1 PAF1 PAFAH1B1 PAIP2 PAK2 PAPOLA PARK7 PARP1 PARP14 PARP15 PARVG PAXX PBXIP1 PCBP1 PCBP2 PCGF5 PCM1 PCMTD1 PCNP PDCD4 PDCD6 PDCD6IP PDE4B PDIA3 PDIA6 PDLIM1 PEA15 PEBP1 PELI1 PET100 PFDN2 PFDN5 PFN1 PGAM1 PGK1 PHACTR1 PHB1 PHB2 PHF1 PHF20 PHF3 PHF5A PHIP PIAS1 PIKFYVE PIM2 PIM3 PITHD1 PKIG PKM PLAAT4 PLCG2 PLIN2 PLK3 PLP2 PMAIP1 PMPCB PNISR PNN PNP PNPLA2 PNPLA8 PNRC1 PNRC2 POLD4 POLR1D POLR1F POLR1H POLR2E POLR2J POLR2K POLR2L POMP POU2AF1 POU2F2 PPA1 PPDPF PPIA PPIB PPIG PPM1G PPM1K PPP1CA PPP1CB PPP1CC PPP1R11 PPP1R12A PPP1R15A PPP1R18 PPP1R2 PPP2CA PPP2R1A PPP3CC PPP4C PPP4R2 PPP6C PQBP1 PRDM2 PRDX1 PRDX2 PRDX5 PRDX6 PRELID1 PRKAR1A PRKCB PRMT1 PRNP PRP4K PRPF38B PRPF40A PRPF8 PRR13 PRRC2C PRXL2C PSAP PSIP1 PSMA1 PSMA2 PSMA5 PSMA6 PSMA7 PSMB1 PSMB10 PSMB3 PSMB6 PSMB8 PSMB9 PSMC4 PSMC5 PSMD7 PSMD8 PSME1 PSME2 PTBP1 PTBP3 PTDSS1 PTGES3 PTMA PTOV1 PTP4A2 PTPN1 PTPN2 PTPN6 PTPRC PTPRCAP PUF60 PYURF R3HDM4 RAB10 RAB11A RAB11B RAB11FIP1 RAB2A RAB30 RAB5C RAB7A RAB8A RABAC1 RABGAP1L RAC1 RAC2 RACK1 RAD21 RAD23A RALGAPA1 RALGPS2 RALY RAN RANBP1 RANBP2 RAP1A RAP1B RARA RASGEF1B RASGRP2 RASSF1 RASSF5 RBBP4 RBBP6 RBIS RBM17 RBM22 RBM23 RBM25 RBM3 RBM38 RBM39 RBM4 RBM6 RBM8A RBMX RBX1 RCN2 RCSD1 REEP5 REL RELB RESF1 REX1BD RGCC RGS1 RGS10 RGS16 RGS19 RGS2 RHEB RHOA RHOB RHOF RHOG RHOH RILPL2 RIOK3 RIPK2 RIPOR2 RNASEH2B RNASEK RNASET2 RNF10 RNF114 RNF138 RNF149 RNF167 RNF181 RNF19A RNF5 RNF7 RNH1 RNMT RNPS1 ROCK1 ROMO1 RPA2 RPA3 RPL10 RPL10A RPL11 RPL12 RPL13 RPL13A RPL14 RPL15 RPL17 RPL18 RPL18A RPL19 RPL21 RPL22 RPL22L1 RPL23 RPL23A RPL24 RPL26 RPL27 RPL27A RPL28 RPL29 RPL3 RPL30 RPL31 RPL32 RPL34 RPL35 RPL35A RPL36 RPL36A RPL36AL RPL37 RPL37A RPL38 RPL39 RPL4 RPL41 RPL5 RPL6 RPL7 RPL7A RPL8 RPL9 RPLP0 RPLP1 RPLP2 RPN1 RPN2 RPP21 RPS10 RPS10-NUDT3 RPS11 RPS12 RPS13 RPS14 RPS15 RPS15A RPS16 RPS17 RPS18 RPS19 RPS19BP1 RPS2 RPS20 RPS21 RPS23 RPS24 RPS25 RPS26 RPS27 RPS27A RPS27L RPS28 RPS29 RPS3 RPS3A RPS4X RPS4Y1 RPS5 RPS6 RPS7 RPS8 RPS9 RPSA RSF1 RSL1D1 RSL24D1 RSRC2 RSRP1 RTN4 RTRAF RUBCNL RWDD1 S100A10 S100A11 S100A4 S100A6 SAFB SAFB2 SAMSN1 SAP18 SARAF SAT1 SAT2 SBDS SC5D SCAF11 SCAMP2 SCAND1 SCPEP1 SDCBP SDF4 SDHC SDHD SEC11A SEC11C SEC13 SEC61B SEC61G SEC62 SECISBP2 SEL1L3 SELENOF SELENOH SELENOK SELENOM SELENOS SELENOT SELENOW SELL SEM1 SEMA7A SEPTIN1 SEPTIN2 SEPTIN6 SEPTIN7 SEPTIN9 SERBP1 SERF2 SERINC1 SERINC3 SERP1 SERPINB1 SERPINB9 SERTAD1 SESN3 SET SF1 SF3A1 SF3B1 SF3B2 SF3B4 SF3B5 SF3B6 SFPQ SFT2D1 SH3BGRL SH3BGRL3 SH3BP5 SH3GLB1 SH3KBP1 SHOC2 SIAH2 SINHCAF SIVA1 SKAP2 SKIL SKP1 SLBP SLC25A3 SLC25A4 SLC25A5 SLC25A6 SLC2A3 SLC38A1 SLC38A2 SLC3A2 SLC44A2 SLIRP SLTM SMAP2 SMARCA5 SMARCB1 SMCHD1 SMDT1 SMIM14 SMIM26 SMU1 SNAP23 SND1 SNRNP70 SNRPB SNRPB2 SNRPD1 SNRPD2 SNRPD3 SNRPE SNRPF SNRPG SNRPN SNU13 SNX10 SNX17 SNX2 SNX3 SNX5 SNX6 SNX9 SOD1 SOD2 SON SP100 SP110 SP140 SPCS1 SPCS2 SPCS3 SPI1 SPIB SPINT2 SPOCK2 SPSB3 SQSTM1 SRGN SRI SRP14 SRP19 SRP54 SRP9 SRPRA SRRM1 SRRM2 SRSF10 SRSF11 SRSF2 SRSF3 SRSF4 SRSF5 SRSF7 SRSF9 SS18L2 SSB SSBP1 SSH2 SSNA1 SSR1 SSR2 SSR3 SSR4 SSU72 ST13 ST6GAL1 STAP1 STAT3 STAT6 STAU1 STIP1 STK17A STK17B STK4 STMN1 STRAP STUB1 STX5 STX7 SUB1 SUGT1 SUMO1 SUMO2 SUPT4H1 SWAP70 SYAP1 SYF2 SYNGR2 SYPL1 SYS1 SYVN1 TACC1 TAF10 TAF15 TAF1D TAF7 TAGAP TAGLN2 TALDO1 TAMALIN TANK TAOK3 TAP1 TAPBP TAX1BP1 TBC1D10C TBCA TBCB TCEA1 TCF25 TCF4 TCP1 TECR TENT5C TERF2IP TES TGFB1 TGOLN2 THRAP3 TIAL1 TINF2 TKT TLE5 TM2D3 TM9SF2 TMA7 TMBIM4 TMBIM6 TMC6 TMCO1 TMED10 TMED2 TMED4 TMED5 TMED9 TMEM109 TMEM123 TMEM14B TMEM154 TMEM156 TMEM179B TMEM219 TMEM230 TMEM243 TMEM256 TMEM258 TMEM259 TMEM50A TMEM59 TMF1 TMSB10 TMSB4X TMX4 TNF TNFAIP3 TNFAIP8 TNFRSF13B TNFRSF13C TNFRSF14 TNFSF9 TNIP1 TNRC6B TOMM20 TOMM22 TOMM5 TOMM6 TOMM7 TOP1 TOR3A TPD52 TPI1 TPM3 TPM4 TPR TPT1 TRA2A TRA2B TRABD TRAF4 TRAM1 TRAPPC1 TRAPPC5 TRIM22 TRIM38 TRIR TRMT112 TSC22D3 TSPAN13 TSPAN3 TSPO TSPYL1 TSPYL2 TSTD1 TTC3 TUBA1A TUBA1B TUBA4A TUBB TUBB4B TUFM TUT4 TXN TXNIP TXNL1 TXNL4A U2SURP UBA2 UBA52 UBALD2 UBB UBC UBE2A UBE2B UBE2D1 UBE2D2 UBE2D3 UBE2I UBE2J1 UBE2L3 UBE2N UBE2S UBE2V1 UBL5 UBQLN1 UBXN1 UBXN4 UCP2 UFC1 UFM1 UGCG UPF2 UQCR10 UQCR11 UQCRB UQCRC1 UQCRC2 UQCRFS1 UQCRH UQCRQ USP11 USP15 USP16 USP34 USP36 USP8 UVRAG UXT VAMP2 VAMP8 VAPA VASP VCP VDAC1 VDAC2 VIM VOPP1 VPREB3 VPS13C VPS28 VPS29 VPS35 VPS37B WAS WASF2 WASHC4 WBP11 WBP2 WDR1 WDR33 WDR74 WDR83OS WIPF1 WSB1 WTAP XBP1 XRCC5 XRCC6 XRN2 YBX1 YME1L1 YPEL3 YPEL5 YTHDC1 YTHDF2 YWHAB YWHAE YWHAH YWHAQ YWHAZ YY1 ZBTB20 ZC3H12A ZC3H15 ZC3HAV1 ZFAND2A ZFAND5 ZFAND6 ZFP36 ZFP36L1 ZFP36L2 ZNF10 ZNF207 ZNF24 ZNF331 ZNF706 ZRANB2
Column: 41467_2022_33780_MOESM3_ESM.xlsx-Table_S49-Table_S49

Paper: PMC9562361 (part 4 of 9)
